Source: Rummagene, which extracts columns of genes from supplementary tables. Genes are given as human symbols even where the study used another organism, and not in the table's order.

Genes (54): CCL22, CX3CL1, CCL5, CXCL13, CXCL9, CXCL1, HGF, IFNL2, TNFSF13B, CXCL6, CCL17, MMP2, CCL3, CSF3, CXCL16, CCL11, CCL8, TNFSF12, CCL25, IL10, CXCL11, LIF, CXCL2, IL6, CCL27, CCL26, IL18, CCL15, CSF2, CXCL8, CCL24, CXCL5, CXCL12, CSF1, IL9, CXCL10, KITLG, IL2, CCL19, MMP3, MMP1, TNFSF10, IL11, TSLP, CCL21, CCL1, CCL7, CCL20, CCL13, CCL23, CCL2, IL20, MIF, IL16
Column: 41598_2024_63586_MOESM1_ESM.xlsx-Fig1B_heatmap-Fig1B_Heatmap_median_log2_analyte_level_at_inclusion; 41598_2024_63586_MOESM1_ESM.xlsx-Fig1G_correlation-Fig1G_Spearman_correlation_between_soluble_marker_level_and_severity_score_at_time_of_inclusion; 41598_2024_63586_MOESM1_ESM.xlsx-Fig1H_correlation-Fig1H_Spearman_correlation_between_soluble_marker_level_and_maximum_severity_score; 41598_2024_63586_MOESM1_ESM.xlsx-Fig5B_volcano-Fig5B_Differential_soluble_analyte_expression_at_hospital_discharge_or_follow_up_vs_healthy; 41598_2024_63586_MOESM1_ESM.xlsx-covariate_analysis-Covariate_correction_all_patients_P-values

Genes (46): CCL21, CSF1, CCL22, CCL3, MMP3, IL18, CCL19, CXCL10, CCL24, HGF, CXCL1, CCL23, IL20, CCL7, CCL17, CCL2, CXCL11, CXCL5, CXCL2, CCL15, CCL1, TNFSF13B, IFNL2, CCL25, CXCL9, CX3CL1, IL11, CXCL12, CSF3, CSF2, CXCL16, TNFSF12, CCL11, TSLP, CXCL6, CCL13, CCL26, CCL20, IL16, CCL8, CCL5, MMP2, CXCL8, LIF, IL6, CXCL13
Column: 41598_2024_63586_MOESM1_ESM.xlsx-Fig1C_volcano_1-Fig1C_Differential_soluble_marker_level_patients_vs_control_at_time_of_inclusion_waves_separated

Genes (42): CXCL11, CCL19, IL16, CCL26, CCL22, CCL13, HGF, CCL8, CCL5, CXCL13, CXCL9, MMP3, TNFSF13B, CXCL5, CXCL10, KITLG, CCL20, CCL17, IL6, CCL7, MMP2, CCL25, CCL15, IL20, TNFSF12, CXCL16, CSF3, CCL3, CSF1, CSF2, CX3CL1, TSLP, IL11, CXCL8, CXCL6, MIF, CCL2, CCL1, CCL23, IL10, IL18, CXCL1
Column: 41598_2024_63586_MOESM1_ESM.xlsx-Fig1D_volcano_2-Fig_1D_Differential_soluble_marker_level_patients_vs_control_at_time_of_inclusion_waves_combined

Genes (31): CCL11, IL9, CSF3, CXCL6, CCL1, CSF2, CCL23, IL11, CCL21, CCL7, CXCL5, IL2, CXCL10, CCL25, CX3CL1, CCL27, CXCL2, TSLP, CCL22, CCL19, CSF1, CCL13, MMP2, CCL3, CCL17, LIF, CXCL11, CXCL1, CCL20, CXCL8, CCL24
Column: 41598_2024_63586_MOESM1_ESM.xlsx-Fig1F_volcano-Fig_1F_Differential_soluble_marker_level_wave_2_vs_wave_1_at_time_of_inclusion

Genes (46): CCL25, CXCL1, TNFSF13B, IL18, CSF1, CCL15, HGF, IL16, MMP2, CCL1, CCL13, CCL3, CXCL9, CSF2, CCL24, IL20, KITLG, CXCL6, CCL20, CCL8, CCL7, CX3CL1, CCL21, TSLP, CCL2, MIF, IFNL2, IL11, CCL5, IL10, CXCL13, CXCL11, IL6, CXCL5, CXCL10, TNFSF12, CCL17, CXCL8, IL2, CXCL2, CCL22, CXCL16, CCL19, CCL27, MMP3, CCL23
Column: 41598_2024_63586_MOESM1_ESM.xlsx-Fig3_fittedmeanprofiles_p-Fig3_Fitted_mean_soluble_marker_profile_p_values_overall_score

Genes (32): CXCL16, CCL19, CSF1, HGF, CXCL8, KITLG, CXCL9, TNFSF13B, IFNL2, CXCL12, CCL3, CX3CL1, CSF3, CSF2, TNFSF12, CXCL1, IL6, MMP2, IL16, IL20, IL11, CCL15, IL9, LIF, CXCL13, MMP3, IL2, CCL8, CCL20, IL10, MIF, CCL21
Column: 41598_2024_63586_MOESM1_ESM.xlsx-Fig4A_fittedmeanprofiles_p-Fig4A_Fitted_mean_soluble_marker_profile_p_values_severity_score

Genes (21): CXCL6, CCL7, CXCL16, CSF1, CCL17, IL11, MMP3, CCL19, CXCL8, HGF, CCL13, CXCL5, CCL22, CCL21, CCL11, CCL20, CCL24, CCL3, CCL1, IL6, CX3CL1
Column: 41598_2024_63586_MOESM1_ESM.xlsx-Fig5A_venn-Unnamed_1

Paper: PMC11153563
